Paper: PMC6516529 (part 2 of 3)
Source: Rummagene, which extracts columns of genes from supplementary tables. Genes are given as human symbols even where the study used another organism, and not in the table's order.

Column: NIHMS1512658-supplement-Supp_Table_3.xls-Tau-Unnamed_14
Caption: showed an association with tau whereas only 2% were associated with amyloid-β (Fig. 1e, **Supplementary Table 3**)
Genes (2323): AAR2, AARSD1, AATF, ABAT, ABCA5, ABCB9, ABCC4, ABCC5, ABCF2, ABCF3, ABCG2, ABHD11, ABHD17A, ABLIM2, ABRACL, ABTB1, ACACA, ACACB, ACAD9, ACADL, ACBD4, ACLY, ACOT11, ACOT2, ACOT9, ACOX3, ACP6, ACSL3, ACTN4, ACTR5, ADAM11, ADAM12, ADAM22, ADAM32, ADAMTS1, ADAMTS10, ADAMTS2, ADAMTS5, ADAMTS8, ADCK5, ADCY2, ADGRL2, ADGRL3, ADIPOR1, ADISSP, ADK, ADRB1, ADRM1, ADSL, AEN, AFF1, AGBL4, AGFG2, AGK, AGL, AGPAT3, AGTR1, AIFM3, AIP, AK1, AK4, AK5, AKAP12, AKAP19, AKAP6, AKAP8L, AKAP9, AKIRIN1, ALAS1, ALCAM, ALDH2, ALDH4A1, ALDOA, ALKBH2, ALKBH7, ALS2, AMD1, AMOTL1, AMPD2, ANAPC15, ANAPC4, ANGPTL6, ANK2, ANK3, ANKFY1, ANKLE2, ANKRD13D, ANKRD17, ANKRD29, ANKRD33B, ANKRD35, ANKRD50, ANKRD52, ANKS1B, ANTXR1, ANXA3, AOPEP, AP1B1, AP1M1, AP1S1, AP2A1, AP2A2, AP2M1, AP2S1, AP3D1, AP5Z1, APBB2, APC, APEH, APOA5, APOE, APRT, AQP6, ARAP1, ARFGAP3, ARFGEF2, ARG2, ARHGAP21, ARHGAP33, ARHGAP39, ARHGAP4, ARHGEF1, ARHGEF19, ARHGEF6, ARHGEF9, ARID3A, ARID3B, ARL10, ARL15, ARL5C, ARL8A, ARL9, ARMC2, ARMC7, ARMC9, ARMH3, ARMH4, ARPC1A, ARPC1B, ARPC5L, ARPP21, ARRB2, ARRDC1, ARRDC3, ARSA, ARSI, ASAH2B, ASB4, ASB8, ASIC1, ASPHD2, ASPSCR1, ATAD3A, ATAD3B, ATAD5, ATF3, ATOX1, ATP10D, ATP13A2, ATP1A1, ATP1A3, ATP23, ATP2C1, ATP5MC1, ATP5MJ, ATP6AP2, ATP6V0A2, ATP6V0E1, ATP8B1, ATP8B2, ATP8B3, ATRN, ATXN10, ATXN7L2, AURKAIP1, AURKB, AXIN1, B3GAT2, B3GAT3, B3GNT5, B4GALNT3, B4GALNT4, B4GALT3, B4GALT7, BACH2, BAHD1, BAIAP3, BAK1, BAX, BAZ1B, BAZ2A, BBLN, BBS2, BBX, BCAS3, BCAT2, BCDIN3D, BCL11A, BCL7B, BCLAF1, BCOR, BCR, BDH1, BDNF, BEND5, BEX1, BEX2, BEX3, BFSP1, BICC1, BICD2, BIN3, BLOC1S4, BLTP2, BLVRA, BMF, BMPER, BOLA1, BRAT1, BRD1, BRD3OS, BRD4, BRI3, BRK1, BRPF1, BSDC1, BTBD2, BTC, BTG3, BTRC, C10orf143, C11orf91, C11orf96, C12orf76, C19orf25, C19orf81, C1QBP, C1QL1, C1QTNF6, C1orf159, C1orf167, C1orf216, C1orf35, C2CD4A, C2orf80, C4orf36, C5orf15, C7orf25, C8orf33, C8orf58, CA10, CA11, CABLES2, CACNA2D1, CACNB3, CACNG7, CACTIN, CACUL1, CADM2, CADM4, CALCOCO1, CALR, CAMK1, CAMK2D, CAMK2N2, CAMKK1, CAMLG, CANX, CAP1, CAPN15, CAPN2, CAPNS1, CARM1, CARMIL2, CASD1, CASKIN1, CASP8AP2, CASTOR1, CATSPERG, CBFA2T2, CBL, CBLN4, CBS, CBX1, CBX4, CBX7, CCAR2, CCDC106, CCDC124, CCDC125, CCDC134, CCDC24, CCDC28A, CCDC32, CCDC43, CCDC6, CCDC61, CCDC88B, CCDC97, CCNA1, CCNE1, CCNF, CCNH, CCNYL1, CCSER1, CCSER2, CD200, CD274, CD320, CD4, CDC14B, CDC16, CDC23, CDC25A, CDC27, CDC34, CDC42BPB, CDC73, CDCA4, CDCA7L, CDH1, CDH11, CDH12, CDH13, CDH19, CDH2, CDH6, CDH7, CDH8, CDK17, CDK2AP1, CDK5RAP3, CDKL1, CDKL5, CDKN2C, CDO1, CEBPG, CEND1, CENPA, CENPF, CENPH, CENPM, CENPT, CENPW, CEP20, CEP85L, CERK, CERS4, CHCHD1, CHD4, CHD8, CHERP, CHGA, CHID1, CHLSN, CHMP6, CHMP7, CHN1, CHORDC1, CHPF2, CHST10, CHST12, CHST14, CIAO3, CIC, CIZ1, CKAP5, CLASRP, CLCN7, CLDN11, CLEC11A, CLIC5, CLIP2, CLIP3, CLK2, CLN5, CLP1, CLPTM1L, CLPX, CLSTN2, CLTCL1, CMTR1, CMYA5, CNBP, CNOT3, CNOT6L, CNPY3, CNRIP1, CNTN1, CNTN5, CNTNAP2, CNTNAP4, CNTRL, COBL, COG6, COL11A1, COL12A1, COL6A1, COL9A3, COLGALT1, COLGALT2, COPG2, COPRS, COPS3, COPS6, COPS7A, COQ8A, CORO1B, COX19, COX5B, COX6B1, CPB1, CPE, CPED1, CPLANE2, CPNE2, CPPED1, CR1, CREB5, CREBBP, CREBRF, CREM, CRK, CRPPA, CRTC1, CRTC3, CRYGD, CSMD1, CSMD3, CSNK1D, CSNK1G2, CSNK2A1, CTNNA1, CTNNB1, CTNNBIP1, CTNNBL1, CTNND2, CTSC, CTSF, CTSO, CTTNBP2, CTU1, CUEDC2, CUL7, CUL9, CXADR, CXXC1, CYB5R1, CYBA, CYC1, CYP26B1, CYP27C1, CYP46A1, CYP7B1, DAB1, DACH1, DAD1, DAG1, DAGLA, DBNL, DCAF1, DCAF12, DCAF7, DCHS1, DCLK2, DDAH1, DDB2, DDI2, DDOST, DDR2, DDX21, DDX23, DDX27, DDX39A, DDX41, DDX55, DDX56, DDX60L, DEF8, DEGS2, DELE1, DENND2B, DENND4B, DENND6B, DENR, DERA, DGAT1, DGCR8, DGKI, DHDDS, DHODH, DHPS, DHRS13, DHTKD1, DHX30, DHX34, DHX40, DHX8, DIABLO, DIDO1, DIPK2A, DISC1, DISP2, DIXDC1, DKC1, DKK2, DLG1, DLG2, DLST, DMAC1, DMD, DMWD, DMXL2, DNAAF2, DNAJB12, DNAJC5, DNAJC6, DNALI1, DNLZ, DNMT1, DOC2A, DOK4, DOK5, DOK6, DOLPP1, DPF1, DPF3, DPH1, DPH2, DPH7, DPP6, DPP7, DPP9, DPY19L2, DPY30, DPYS, DPYSL2, DRC9, DRG1, DSN1, DTHD1, DTNA, DTNB, DTWD2, DTYMK, DUS1L, DUSP1, DUSP26, DUSP6, DVL1, DVL3, DYNLRB1, DYNLT5, DYRK1B, E2F2, E4F1, EBF4, ECI1, ECSIT, EDC3, EDF1, EEPD1, EFEMP1, EFEMP2, EFNB2, EGR2, EIF2AK4, EIF2B3, EIF3D, EIF3G, EIF4A3, EIF4G1, EIF5A, EIPR1, ELAC2, ELAPOR2, ELAVL1, ELAVL2, ELF1, ELFN2, ELK1, ELK3, ELN, ELOB, ELOVL1, ELOVL3, ELOVL5, ELOVL7, ELP6, EMC2, EMP3, ENAH, ENDOD1, ENDOG, ENG, ENOSF1, ENOX2, ENPP2, ENPP5, ENTREP2, ENTREP3, EP400, EPAS1, EPB41, EPB41L2, EPC2, EPDR1, EPHA6, EPHA7, EPHB2, EPHX4, EPOR, EPS15L1, ERBB4, ERC1, ERCC1, ERCC5, ERGIC1, ERI3, ERICH1, ERICH6B, ERLIN1, ESS2, ETAA1, ETS2, ETV2, ETV6, EVI5L, EXOC7, EXOSC2, EXOSC3, EXOSC6, EXT1, EZH1, F3, FAAH, FAAP100, FAAP20, FADD, FAF1, FAF2, FAHD2A, FAM110A, FAM110B, FAM110D, FAM120B, FAM131A, FAM13C, FAM149A, FAM156A, FAM171A1, FAM171A2, FAM184A, FAM184B, FAM20A, FAM219B, FAM220A, FAM234A, FAM32A, FAM3A, FAM47E-STBD1, FAM50A, FAM76A, FANCC, FANCE, FARP2, FARSA, FASTKD4, FAT1, FAT4, FAXC, FBL, FBRSL1, FBXL14, FBXL17, FBXL18, FBXL7, FBXO17, FBXO47, FBXO7, FBXW9, FCSK, FDPS, FDXR, FGD4, FGF12, FGF22, FGF5, FGFR1, FGFR2, FGFRL1, FHDC1, FHIT, FICD, FILIP1L, FIP1L1, FIS1, FITM2, FJX1, FKBP5, FKBP8, FLAD1, FLYWCH1, FLYWCH2, FMNL2, FMO4, FNDC3A, FOLH1, FOXJ2, FOXK1, FOXK2, FOXN3, FOXO4, FOXP1, FOXP2, FOXQ1, FPGS, FREM3, FRMPD4, FRYL, FSTL1, FUBP3, FUCA1, FUT8, FYN, FZD2, FZR1, G6PC3, GAA, GAB1, GAB2, GABARAPL2, GABRA3, GADD45A, GAL3ST4, GALC, GALE, GALK1, GALNT1, GALNT12, GALNT13, GALNT17, GALNTL6, GAMT, GANAB, GAP43, GAREM1, GARNL3, GAS2, GATAD2A, GATAD2B, GATD3, GBA1, GBE1, GCDH, GCH1, GCHFR, GCN1, GCNT1, GDA, GDF11, GEM, GET1, GET3, GFOD2, GFPT1, GFRA1, GFUS, GGA1, GGCT, GHDC, GIGYF1, GINS2, GIPC1, GIPC2, GIPR, GLB1L2, GLE1, GLI1, GLI3, GLI4, GLMP, GLO1, GLRB, GLRX3, GMCL1, GMEB1, GMIP, GNAI2, GNAO1, GNAQ, GNAZ, GNB2, GNE, GNG4, GNG7, GNL2, GNMT, GOLGA1, GOLGA3, GOLGA5, GOLM1, GPBP1, GPC6, GPCPD1, GPER1, GPN2, GPR107, GPR12, GPR137B, GPR150, GPR63, GPRASP2, GPRASP3, GPS2, GPSM2, GPX1, GPX4, GRB14, GREM2, GRHPR, GRIA4, GRIK1, GRK2, GRK6, GRN, GRPEL1, GRWD1, GSPT2, GSTO2, GTF3C5, GTSE1, GULP1, GUSB, H6PD, HABP4, HAX1, HDAC1, HDAC4, HDAC6, HDAC7, HDAC9, HDDC2, HECA, HECTD2, HECTD4, HECW2, HEPN1, HERC1, HERC6, HFM1, HHAT, HIBCH, HIF3A, HINFP, HINT1, HIP1, HIPK3, HIVEP1, HIVEP2, HIVEP3, HJURP, HLA-DMB, HLA-DPB1, HMCN1, HMG20B, HMGB2, HMGCL, HMGN2, HMGN4, HMGN5, HNRNPAB, HNRNPF, HNRNPH1, HNRNPL, HNRNPUL1, HOMEZ, HOOK2, HOPX, HPGD, HRH1, HRK, HS3ST5, HS6ST3, HSD17B7, HSPA4L, HSPA6, HSPH1, HTATIP2, HTR2B, HTR7, HUNK, HYOU1, IARS2, ICA1L, ICE1, IFFO1, IFIT1, IFRD2, IFT27, IFT46, IFT54, IKZF4, IL12A, IL12RB2, IL15RA, IL18R1, IL1RAP, IL20RA, IL34, ILDR2, ILKAP, IMPDH1, INAFM1, INCENP, ING5, INO80, INPP5B, INPP5E, INPP5F, INPPL1, INSM1, INSYN2A, INSYN2B, INTS1, INTS3, INTS5, IP6K1, IP6K2, IPO7, IPPK, IQCE, IQGAP1, IRAK1BP1, IREB2, IRF2BP1, IRF7, ISOC2, ISYNA1, ITGA2B, ITPA, ITPRIPL1, ITSN2, IZUMO1, JADE1, JAM2, JARID2, JAZF1, JCAD, JMJD8, KANK2, KANSL2, KAT2A, KAT5, KATNB1, KBTBD7, KCNB2, KCNG1, KCNIP1, KCNIP3, KCNJ8, KCNK10, KCNK2, KCNN2, KCNQ3, KCNQ5, KCNT2, KCTD1, KCTD4, KCTD5, KCTD7, KDM4B, KDM4C, KDM6A, KDM6B, KDM8, KEAP1, KHDRBS1, KHSRP, KIAA0319, KIAA0513, KIAA0930, KIAA1191, KIAA1217, KIAA1614, KIAA2013, KIDINS220, KIF22, KIF26B, KIF3C, KIRREL2, KLF12, KLHDC4, KLHL11, KLHL12, KLHL21, KLHL26, KLHL35, KLHL4, KLK10, KMT2D, KMT5A, KNSTRN, KPNA6, KRABD3, KSR1, L3MBTL2, LAG3, LAMA4, LAMB2, LAMP1, LAMTOR4, LDB1, LDB2, LDLRAP1, LEMD2, LEPR, LGALS3, LHFPL1, LHPP, LIMCH1, LIMK1, LIN7B, LIN9, LLGL1, LLGL2, LMAN2, LMNB2, LONRF1, LOX, LPCAT4, LPIN3, LRCH2, LRFN3, LRFN4, LRIG1, LRP1B, LRPAP1, LRPPRC, LRRC2, LRRC23, LRRC34, LRRC47, LRRC4B, LRRC8B, LRRC8C, LSAMP, LSM12, LSM14B, LSM4, LTBP3, LTBP4, LTBR, LTN1, LTO1, LUC7L, LUZP2, LYPD1, LYPD6B, LYPLA2, MACF1, MACIR, MACROD1, MAEA, MAGI1, MAMSTR, MAN2A1, MAN2A2, MAN2B2, MAOB, MAP10, MAP1B, MAP1S, MAP2, MAP2K2, MAP3K10, MAP3K14, MAPK1, MAPK1IP1L, MAPK3, MAPK8IP1, MAPKAPK3, MARCHF1, MARCHF2, MARK1, MARK2, MARK3, MARK4, MARVELD2, MAST1, MAST3, MAST4, MATN2, MAVS, MAX, MBD1, MBD3, MBNL3, MBP, MCM5, MCOLN1, MCUB, MDFIC, MDN1, ME1, ME3, MEAK7, MECOM, MECR, MEGF8, MELK, METTL13, METTL26, METTL27, METTL3, MFAP3L, MFHAS1, MFN2, MGA, MGAT5, MGLL, MGRN1, MIA3, MICAL1, MICAL3, MICU2, MICU3, MID1, MIGA2, MIMS2, MINAR1, MIPOL1, MKRN1, MLEC, MLF2, MLLT3, MLLT6, MLXIP, MN1, MNAT1, MNMIP1, MOB3B, MOGS, MON1A, MORF4L1, MOSPD3, MOV10, MPI, MPP3, MPV17, MPV17L2, MPZ, MPZL1, MRAS, MRFAP1L1, MRI1, MROH6, MRPL1, MRPL11, MRPL38, MRPL4, MRPL53, MRPL55, MRPL58, MRPS21, MRPS23, MRPS26, MRPS28, MRTFB, MSI2, MSL1, MSRA, MSRB1, MSRB3, MTARC1, MTARC2, MTFR1, MTG1, MTG2, MTHFD1, MTHFSD, MTMR12, MTMR14, MTMR7, MTO1, MTOR, MTSS1, MTUS1, MTX2, MUL1, MYB, MYBBP1A, MYDGF, MYEF2, MYH9, MYL6B, MYO15B, MYO1C, MYO1D, MYO1F, MYO5C, MYO6, MYOCD, MYOF, MYPOP, NAA25, NAA35, NAA40, NAALAD2, NAALADL2, NAB1, NACC2, NADK, NALCN, NANOS3, NAP1L5, NAPEPLD, NAPSA, NARS2, NASP, NAT10, NAXE, NBN, NCALD, NCAPG2, NCAPH, NCBP3, NCLN, NCOA7, NCR3LG1, NDE1, NDP, NDST4, NDUFB10, NDUFV3, NEDD4L, NEDD9, NEGR1, NEK10, NEK5, NELFB, NEMP1, NEXMIF, NFASC, NFATC2IP, NFATC4, NFIA, NFIB, NFIC, NFIL3, NFKBIA, NFKBIZ, NFU1, NHEJ1, NHERF2, NHP2, NHS, NID1, NID2, NINJ1, NKAIN2, NKAP, NLGN1, NLGN3, NME1-NME2, NMI, NOCT, NOD1, NOL6, NOLC1, NOP2, NOTUM, NOX4, NPAS3, NPEPPS, NPL, NPRL3, NPY1R, NR2C2AP, NR2F6, NR3C1, NR3C2, NR4A1, NRAS, NRBP2, NRCAM, NRDC, NREP, NRIP2, NRP1, NRXN2, NSMAF, NSMF, NT5E, NT5M, NTAN1, NTM, NTMT1, NTN4, NTNG1, NUBP1, NUDCD3, NUDT16L1, NUDT8, NUMA1, NUP85, NUPR1, NXF1, NXN, NXPE3, OCEL1, OCIAD1, OCLN, ODF2, OGG1, OMG, OPCML, OPLAH, OS9, OSBPL10, OSBPL2, OSBPL6, OSGIN2, OST4, OSTM1, OTUB1, OTUD1, OTUD3, OXGR1, P2RY1, P4HA1, P4HA2, P4HB, PA2G4, PADI2, PAFAH2, PALM3, PAM, PAM16, PARD3B, PARD6B, PARN, PARP6, PARS2, PAXX, PBX1, PC, PCBD1, PCDH20, PCDH7, PCDH9, PCDHAC1, PCGF3, PCMTD2, PCOLCE2, PCSK1, PCSK2, PCYOX1, PCYT1A, PCYT2, PDCD5, PDCD7, PDCL, PDE1A, PDE4A, PDE4B, PDE4C, PDE4DIP, PDGFD, PDGFRB, PDIK1L, PDLIM5, PDPK1, PDRG1, PDS5B, PDSS1, PDZD2, PEPD, PER3, PEX10, PEX11G, PEX16, PEX39, PEX6, PFDN4, PFKP, PGGHG, PGPEP1, PGS1, PHAF1, PHB1, PHKG2, PHLDB2, PHLDB3, PHLPP1, PHRF1, PHYKPL, PI4K2A, PIAS4, PIDD1, PIEZO1, PIGK, PIGT, PIK3CB, PIK3R1, PIK3R4, PIM2, PIM3, PIMREG, PINK1, PIP4K2B, PIP5K1A, PIP5K1B, PITPNA, PJA2, PKIA, PKMYT1, PKNOX1, PLA2G15, PLA2G4A, PLA2G7, PLAAT5, PLB1, PLCB1, PLCB4, PLCH1, PLCL2, PLCXD1, PLEC, PLEKHA5, PLEKHB2, PLEKHM1, PLIN5, PLPP1, PLTP, PLXNA3, PLXNB2, PLXND1, PM20D2, PMM1, PNKP, PNPLA2, PNPLA3, POC1A, PODXL, POFUT3, POGK, POLA2, POLD1, POLD2, POLE2, POLQ, POLR1E, POLR2E, POLR2G, POLRMT, POM121, POM121C, POMGNT1, POMT1, POP4, POP7, POU3F2, PPA2, PPARGC1A, PPFIA1, PPFIA2, PPIA, PPIG, PPIH, PPIL4, PPM1G, PPP1CA, PPP1R11, PPP1R12C, PPP1R16A, PPP1R3C, PPP1R8, PPP1R9B, PPP2R1A, PPP2R1B, PPP2R2A, PPP2R2B, PPP2R3B, PPP2R5A, PPP2R5B, PPP2R5C, PPP2R5D, PPP3CA, PPP4C, PPP4R4, PPP5C, PPP6C, PPP6R1, PPP6R2, PRDM5, PRDX2, PREB, PRELID3A, PRELP, PREX2, PRICKLE2, PRKAG1, PRKCA, PRKCD, PRKCG, PRKD1, PRKG2, PRND, PROCA1, PROM1, PROS1, PROSER2, PRPF18, PRPF3, PRPSAP2, PRR16, PRTG, PRXL2B, PSD2, PSD3, PSEN1, PSKH1, PSMA5, PSMB2, PSMB4, PSMB6, PSMC3IP, PSMC4, PSMD1, PSMD11, PSMD2, PSMD3, PTBP1, PTBP2, PTCH1, PTDSS2, PTHLH, PTPA, PTPN4, PTPRB, PTPRE, PTPRJ, PTPRK, PTPRM, PTS, PXMP4, PYCR3, PYGM, QPCT, QRICH1, QSOX2, QTGAL, QTMAN, QTRT1, R3HDM2, R3HDM4, RAB10, RAB11A, RAB11FIP3, RAB13, RAB23, RAB26, RAB27B, RAB30, RAB31, RAB35, RAB3D, RAB3IL1, RAB40B, RAB40C, RAB43, RAB5IF, RAB7A, RAB8A, RAB8B, RAB9B, RABAC1, RABEP1, RABEP2, RABEPK, RABGAP1L, RABGEF1, RABL6, RAC3, RAD54L, RAD54L2, RAD9A, RAE1, RAI2, RALGDS, RALYL, RANBP3L, RAPGEF2, RAPGEF6, RARG, RASGEF1B, RASGRP1, RASSF4, RBBP9, RBCK1, RBL2, RBM24, RBM42, RBM43, RBPJ, RCAN1, RCC2, RCE1, RCN3, RDM1, REC8, REEP3, REEP4, RELA, REPS1, RERG, REX1BD, REXO1, RFC2, RFFL, RFT1, RFTN1, RFX1, RFX2, RFX8, RGL2, RGN, RGS12, RGS14, RGS3, RGS7, RHOBTB1, RINT1, RIPOR1, RIPPLY2, RMDN3, RMND5B, RNASE1, RNASEH2A, RND3, RNF114, RNF128, RNF150, RNF157, RNF175, RNF180, RNF181, RNF187, RNF215, RNF220, RNF4, RNH1, ROBO1, ROBO2, ROGDI, RPA2, RPL22, RPL22L1, RPL8, RPS15A, RPS19, RPS21, RPS6, RPS6KA1, RPS6KA6, RPS6KB2, RPS6KL1, RPUSD3, RRAGD, RRP1, RRP7A, RTF1, RTL6, RTL8A, RTN1, RUFY1, RUNX1, RUNX1T1, SAC3D1, SAE1, SALL2, SAMD1, SAMD12, SAMD4A, SAMD5, SAMHD1, SAP130, SART1, SBF1, SCAF11, SCAF4, SCAF8, SCAMP2, SCAMP3, SCAMP5, SCAP, SCCPDH, SCG3, SCHIP1, SCLY, SCO2, SCRIB, SCYL1, SDC2, SDE2, SDF2L1, SDHAF1, SDHAF3, SEC11A, SEC14L1, SEC24D, SEC61A1, SELENOS, SEMA4D, SEMA6C, SEMA6D, SENP2, SENP5, SEPHS2, SEPTIN8, SERP2, SET, SETD1A, SETD6, SETX, SF3B4, SF3B5, SFRP4, SFT2D2, SGF29, SGIP1, SGMS2, SGPL1, SH2B2, SH2B3, SH2D3C, SH3BGRL2, SH3BGRL3, SH3GL1, SH3GLB2, SH3PXD2A, SH3RF1, SHF, SHFL, SHISA2, SHMT2, SHQ1, SHROOM3, SHTN1, SIAH1, SIGIRR, SIK2, SIN3A, SIPA1, SIRAL2, SIVA1, SKA1, SLAIN1, SLC11A2, SLC12A4, SLC12A8, SLC16A14, SLC16A7, SLC1A1, SLC1A3, SLC1A5, SLC20A2, SLC22A15, SLC24A2, SLC25A1, SLC25A10, SLC25A16, SLC25A19, SLC25A22, SLC25A23, SLC25A35, SLC25A42, SLC25A44, SLC26A6, SLC27A1, SLC27A5, SLC29A2, SLC2A12, SLC2A6, SLC2A8, SLC35A2, SLC35D1, SLC35E1, SLC35E4, SLC35F1, SLC35F2, SLC35H1, SLC37A4, SLC38A1, SLC38A10, SLC38A7, SLC39A10, SLC39A11, SLC39A4, SLC39A8, SLC44A2, SLC45A1, SLC4A4, SLC5A11, SLC61A1, SLC66A3, SLC6A6, SLC7A14, SLC7A5, SLC7A6, SLC9B2, SLC9C1, SLCO2B1, SLIT2, SLK, SMARCA4, SMARCB1, SMARCC1, SMARCD1, SMG9, SMIM1, SMIM12, SMIM20, SMIM30, SMIM45, SMPDL3A, SMUG1, SNAP47, SNAPC4, SNAPIN, SNIP1, SNN, SNRNP200, SNRPC, SNRPE, SNTA1, SNU13, SNX10, SNX11, SNX12, SNX3, SNX32, SOBP, SOCS7, SORBS1, SORBS2, SORCS3, SORD, SOX4, SP1, SPAG9, SPATA20, SPATA22, SPATS2L, SPECC1, SPEF2, SPEG, SPG21, SPG7, SPINDOC, SPIRE2, SPOCK3, SPOUT1, SPPL3, SPRY1, SPRY2, SPTBN1, SPTBN2, SPTBN4, SPTSSB, SPTY2D1, SPX, SRA1, SRD5A3, SRF, SRM, SRRM1, SRSF12, SSBP3, SSPN, SSR2, ST3GAL1, ST3GAL2, ST6GAL2, ST6GALNAC5, ST6GALNAC6, ST8SIA6, STAMBPL1, STARD13, STARD3NL, STARD9, STAT4, STAU1, STK25, STK32C, STK40, STMN3, STOML2, STRADA, STRIP1, STRIP2, STX11, STX1A, STX2, STX4, STXBP6, STYX, SULF1, SULF2, SUMO2, SUN1, SUN2, SUOX, SUPT3H, SUPT5H, SUPV3L1, SUSD5, SUV39H1, SV2A, SV2B, SVOPL, SYCE2, SYCE3, SYF2, SYNDIG1, SYNE1, SYNJ2, SYNPR, SYPL1, SYT14, SYT3, SYTL2, SYVN1, TAB1, TAF4B, TALDO1, TAMALIN, TANGO2, TAOK2, TAOK3, TARS3, TBC1D10B, TBC1D13, TBC1D32, TBCD, TBCE, TBL2, TBL3, TCEA2, TCEAL6, TCF20, TCF25, TCF3, TCF4, TCIM, TCOF1, TCTN2, TCTN3, TECPR1, TECR, TENT4A, TENT5A, TET2, TEX264, TFAP2A, TFAP4, TFE3, THAP3, THEM4, THEMIS2, THRAP3, TIAM1, TIGD3, TIMM10, TIMM13, TIMM17A, TIMM44, TIMM50, TIPE1, TJAP1, TJP2, TKT, TLCD3B, TLE2, TLE4, TLE5, TLK1, TLL1, TLN2, TM9SF1, TM9SF4, TMA16, TMCC3, TMCO6, TMED3, TMED4, TMEFF1, TMEFF2, TMEM106B, TMEM120A, TMEM120B, TMEM134, TMEM144, TMEM14C, TMEM160, TMEM161A, TMEM178B, TMEM183A, TMEM201, TMEM219, TMEM222, TMEM230, TMEM240, TMEM245, TMEM248, TMEM250, TMEM47, TMEM50B, TMPRSS5, TNC, TNFRSF21, TNFSF9, TNIK, TNIP2, TNPO2, TNS1, TOM1L1, TOM1L2, TONSL, TOP1MT, TOP6BL, TOR1A, TOR1B, TOR2A, TP53BP1, TP53BP2, TPD52L2, TPH2, TPRA1, TPRKB, TRAFD1, TRAIP, TRANK1, TRAP1, TRAPPC10, TRDMT1, TRIB1, TRIM27, TRIM3, TRIM62, TRIM67, TRIR, TRMT10B, TRMT11, TRMT61B, TRMU, TRNAU1AP, TROAP, TRPC3, TRPC4, TRPM2, TRPM6, TSC22D2, TSC22D3, TSC22D4, TSEN2, TSG101, TSHZ2, TSPAN15, TSPAN17, TSPAN9, TSPO, TSSC4, TTBK1, TTC28, TTC38, TTC9B, TTI1, TTLL1, TTPA, TTPAL, TTYH3, TUBB4B, TUBGCP3, TYK2, U2AF2, UAP1L1, UBA1, UBA52, UBAC1, UBE2D2, UBE2G1, UBE2I, UBE2S, UBE2T, UBE2V1, UBE4B, UBIAD1, UBL3, UBL4A, UBXN1, UBXN11, UCP2, UEVLD, ULK1, ULK3, ULK4, UNC119, UNG, UNKL, UPF1, UPF3B, UQCC4, UQCC6, UQCRC1, USE1, USP19, USP31, USP36, USP39, USP42, USP54, UST, UTP11, UTP6, UTRN, UVSSA, VAC14, VAMP1, VAMP3, VAPB, VASN, VASP, VAT1, VAX1, VAX2, VCL, VEGFC, VGLL4, VMA21, VPS13D, VPS18, VPS28, VPS35L, VPS37C, VPS37D, VPS4A, VPS4B, VPS51, VPS53, VPS72, VSIG10, VSNL1, VWA3B, VWC2, VWC2L, VWCE, VWDE, WBP1L, WBP2, WDR1, WDR18, WDR37, WDR45, WDR45B, WDR47, WDR55, WDR81, WDR90, WFS1, WIPF2, WIPI1, WIPI2, WIZ, WLS, WNK1, WNT2B, WNT5A, WRAP73, WWOX, XIAP, XPO4, XXYLT1, YBX3, YDJC, YIPF4, YJU2B, YLPM1, YPEL1, YPEL5, YTHDF1, ZBBX, ZBED4, ZBTB20, ZBTB24, ZBTB26, ZBTB3, ZBTB39, ZBTB43, ZBTB46, ZBTB48, ZBTB5, ZBTB9, ZC3H12C, ZC3H14, ZC3H15, ZC3H18, ZC3H7A, ZC3HAV1, ZC3HC1, ZC4H2, ZCCHC2, ZCCHC4, ZCCHC7, ZCCHC8, ZDHHC18, ZDHHC5, ZDHHC8, ZEB2, ZER1, ZFAND2B, ZFAND5, ZFP90, ZFR, ZFYVE9, ZIC5, ZIK1, ZKSCAN1, ZKSCAN4, ZKSCAN5, ZMIZ2, ZMYM2, ZMYM5, ZMYND19, ZNF106, ZNF12, ZNF134, ZNF136, ZNF160, ZNF17, ZNF184, ZNF200, ZNF211, ZNF215, ZNF24, ZNF251, ZNF263, ZNF264, ZNF282, ZNF3, ZNF316, ZNF318, ZNF32, ZNF324, ZNF324B, ZNF34, ZNF358, ZNF365, ZNF394, ZNF414, ZNF426, ZNF428, ZNF43, ZNF439, ZNF440, ZNF444, ZNF467, ZNF471, ZNF500, ZNF512B, ZNF513, ZNF514, ZNF517, ZNF518A, ZNF521, ZNF532, ZNF543, ZNF549, ZNF550, ZNF554, ZNF555, ZNF57, ZNF572, ZNF574, ZNF575, ZNF579, ZNF587, ZNF592, ZNF595, ZNF599, ZNF623, ZNF629, ZNF689, ZNF7, ZNF70, ZNF707, ZNF71, ZNF749, ZNF75D, ZNF76, ZNF766, ZNF768, ZNF771, ZNF773, ZNF776, ZNF784, ZNF787, ZNF805, ZNF813, ZNF823, ZNF837, ZNF843, ZNF846, ZNF865, ZNF875, ZNF883, ZPR1, ZSCAN2, ZSCAN22, ZSCAN25, ZSWIM1, ZSWIM8

Column: NIHMS1512658-supplement-Supp_Table_3.xls-Amyloid-Unnamed_13
Caption: showed an association with tau whereas only 2% were associated with amyloid-β (Fig. 1e, **Supplementary Table 3**)
Genes (212): ABRACL, ADCY8, ADGRL2, ADORA2B, AFAP1L2, AGPAT3, ALS2CL, ANXA11, APBA2, APOD, ARID5B, ARMH4, ARSJ, ASAP1, ATAD2, ATP10B, AXIN2, BCAS1, BDNF, BICC1, BMAL1, C10orf90, C11orf58, CALCB, CAPN13, CAPN3, CDH19, CEMIP2, CEP97, CHADL, CLIC5, CNDP1, CNDP2, CNTN1, CNTN4, CORO2B, CPNE2, CTIF, CTNNA3, CUEDC1, CUL5, CX3CL1, CXCL2, CYS1, DAW1, DCHS2, DGKB, DIAPH2, DIP2B, DLG2, DNAJC6, DRC1, DST, DUSP10, DUSP7, DYNLT5, DZIP1L, E2F1, E2F3, EPB41L1, EPB41L3, ERBB3, ESYT3, EVI5L, FBLN5, FCHO1, FOLH1, FRAS1, FRMD4B, FRYL, FUT2, GFRA1, GPC6, GPM6A, GPM6B, GPR161, GPR68, GPRASP3, GUCY1A1, HTR1B, HTR4, HTRA1, JAK3, KCND2, KCNN2, KIAA0930, KIAA1549, KIF6, KITLG, KREMEN1, LAMP2, LHFPL5, LIPA, LPAR1, LRP4, LRRC74A, MAD1L1, MAG, MAGI3, MAN2A2, MANBA, MAP1B, MAP7, MDFIC, MED12L, MEX3C, MOG, MSI2, MSRB3, MTHFD1L, NAAA, NCKAP1, NDE1, NECAB2, NFASC, NHS, NINJ2, NIPSNAP3B, NKAIN3, NLN, NRG3, P2RX7, PACC1, PARVA, PCDH19, PDE1C, PEX5L, PGBD5, PIK3C2B, PLEKHB1, PLK1, PLP1, PLPPR1, PLPPR4, PRR5L, PRSS35, PRTG, PSEN1, RAB11FIP3, RAB31, RAD51AP2, RAVER2, RCN1, RFFL, RGS7BP, RHOU, RIPOR2, RND3, RORA, RTKN, SCD5, SDK2, SEMA3D, SEPTIN11, SFPQ, SGK1, SGPP2, SHH, SHROOM4, SHTN1, SIDT1, SIX4, SLC26A9, SLC30A10, SLC37A1, SLC49A3, SLC6A9, SLCO1A2, SMAD3, SMARCA2, SOX6, SPART, SPATS2, SPOCK2, SPP1, SRSF12, SSTR1, ST6GAL2, STAMBPL1, STPG1, STRIP2, SUB1, SUN2, SUSD1, SVIL, TBC1D1, TBC1D4, TCEAL2, TCF20, TCTN1, TEK, TF, TFEB, TJAP1, TLN2, TLR1, TMED10, TMEM63A, TNFRSF21, TNK2, TPD52L1, TPM1, TRIM2, TRIM36, TTYH2, UBE4B, UGT8, URB1, WNT5B, YEATS2, ZFPM1, ZNF496

Column: NIHMS1512658-supplement-Supp_Table_3.xls-Amyloid-Unnamed_14
Caption: showed an association with tau whereas only 2% were associated with amyloid-β (Fig. 1e, **Supplementary Table 3**)
Genes (211): ABRACL, ADCY8, ADGRL2, ADORA2B, AFAP1L2, AGPAT3, ALS2CL, ANXA11, APBA2, APOD, ARID5B, ARMH4, ARSJ, ASAP1, ATAD2, ATP10B, AXIN2, BCAS1, BDNF, BICC1, BMAL1, C10orf90, C11orf58, CALCB, CAPN13, CAPN3, CDH19, CEMIP2, CEP97, CHADL, CHN2, CLIC5, CNDP1, CNDP2, CNTN1, CNTN4, CORO2B, CPNE2, CTIF, CTNNA3, CUEDC1, CUL5, CX3CL1, CXCL2, CYS1, DAW1, DCHS2, DGKB, DIAPH2, DIP2B, DLG2, DNAJC6, DRC1, DST, DUSP10, DUSP7, DYNLT5, DZIP1L, E2F1, E2F3, EPB41L1, EPB41L3, ERBB3, ESYT3, EVI5L, FBLN5, FCHO1, FOLH1, FRAS1, FRMD4B, FRYL, FUT2, GFRA1, GPC6, GPM6A, GPM6B, GPR161, GPR68, GPRASP3, GUCY1A1, HTR1B, HTR4, HTRA1, JAK3, KCND2, KCNN2, KIAA0930, KIAA1549, KIF6, KITLG, KREMEN1, LAMP2, LHFPL5, LIPA, LPAR1, LRP4, LRRC74A, MAD1L1, MAG, MAGI3, MAN2A2, MANBA, MAP1B, MAP7, MDFIC, MED12L, MEX3C, MOG, MSI2, MSRB3, MTHFD1L, NAAA, NCKAP1, NDE1, NECAB2, NFASC, NHS, NINJ2, NIPSNAP3B, NKAIN3, NLN, NRG3, P2RX7, PACC1, PARVA, PCDH19, PDE1C, PEX5L, PGBD5, PIK3C2B, PLEKHB1, PLK1, PLP1, PRR5L, PRSS35, PRTG, PSEN1, RAB11FIP3, RAB31, RAD51AP2, RAVER2, RCN1, RFFL, RGS7BP, RHOU, RIPOR2, RND3, RORA, RTKN, SCD5, SDK2, SEMA3D, SEPTIN11, SFPQ, SGK1, SGPP2, SHH, SHROOM4, SHTN1, SIDT1, SIX4, SLC26A9, SLC30A10, SLC37A1, SLC49A3, SLC6A9, SLCO1A2, SMAD3, SMARCA2, SOX6, SPART, SPATS2, SPOCK2, SPP1, SRSF12, SSTR1, ST6GAL2, STAMBPL1, STPG1, STRIP2, SUB1, SUN2, SUSD1, SVIL, TBC1D1, TBC1D4, TCEAL2, TCF20, TCTN1, TEK, TF, TFEB, TJAP1, TLN2, TLR1, TMED10, TMEM63A, TNFRSF21, TNK2, TPD52L1, TPM1, TRIM2, TRIM36, TTYH2, UBE4B, UGT8, URB1, WNT5B, YEATS2, ZFPM1, ZNF496

Column: NIHMS1512658-supplement-Supp_Table_5.xls-Tau-Unnamed_1
Caption: general, epigenomic and transcriptomic data showed the same direction of effect (Supplementary Fig. 1g–h) (**Supplementary Table 5**)
Genes (511): ABCA7, ABCB6, ABCB9, ACAD8, ACAD9, ACADSB, ACADVL, ACAP3, ACO2, ACOX1, ACSS2, AGAP3, AGFG2, AGPAT1, AIMP2, AIP, AKR7A2, AKT1, ALDH2, ALDH5A1, ALDH6A1, ALDOC, ALKBH4, AMPD2, AMZ2, ANK2, ANKRD13B, ANKRD13D, AP1M1, APBB3, APEH, ARHGDIA, ARHGEF25, ARMC5, ARRDC2, ARRDC3, ATG13, ATG4B, ATG9A, ATP1A3, ATP6V1G2, ATPAF2, ATXN10, BAALC, BAD, BAK1, BBLN, BCKDK, BCL7B, BRAT1, BRD1, BSDC1, BTBD2, BTRC, C11orf68, C19orf25, C19orf81, C1QTNF5, C9orf78, CACNA2D2, CACNG7, CALM2, CAMK2N2, CAPNS1, CASKIN1, CBX3, CCDC107, CCDC124, CCDC88B, CCNL2, CCS, CCT3, CCT6A, CDK2AP2, CDK5RAP3, CEP20, CHCHD4, CHID1, CHMP5, CHPF2, CIAO1, CIAO2B, CIAO3, CLASRP, CLIP2, CLN6, CNIH2, CNN3, COASY, COLGALT2, COX15, CPSF7, CPT1B, CPTP, CRK, CRNKL1, CS, CSAD, CSNK1D, CSNK2A1, CTNNB1, CTSF, CYB5R1, DCAKD, DCLK2, DCTN2, DCUN1D2, DCXR, DDAH1, DDB1, DDX19A, DDX39A, DDX56, DLG2, DMAC1, DNAJA2, DNAJC6, DNLZ, DPF1, DPH7, DTX3, DVL1, DYRK1B, E2F4, EBF4, EDC3, EDC4, EFEMP1, EIF4A1, EIF4A2, EIF4A3, EIF4G2, EIF5A, ELAC2, ELK1, ELMOD3, ELOF1, ELP1, EMC1, EML2, ENDOD1, ENTREP3, ERP44, EVA1B, EXOC7, EZH1, FAF1, FAM193B, FAM219A, FAM89B, FASTK, FBL, FBRSL1, FBXO2, FBXO7, FCSK, FGFR1, FGFR2, FIZ1, FKBPL, FSTL1, FUZ, GAA, GADD45A, GCDH, GDI2, GGA1, GIT1, GLO1, GLT8D1, GNB2, GOLT1B, GPAA1, GPANK1, GPCPD1, GPN3, GPR107, GPR137, GPR162, GPS2, GPX4, GRHPR, GRK2, GRK4, GRK6, GSTA4, GTF2H3, GUSB, HARS2, HDAC6, HECTD3, HIGD2A, HMGB2, HMGN2, HNRNPH1, HOOK2, HPS4, HSPH1, HYI, ICE1, IDH3G, IFT27, IFT46, ILF3, IMP4, IMPDH2, INTS11, INTS3, IP6K1, IP6K2, ISY1, ISYNA1, ITSN1, KCTD17, KCTD2, KCTD7, KHDRBS1, KIAA0930, KLHL12, KPTN, LONP1, LONRF1, LRFN4, LRIG1, LRP1, LRPPRC, LRRC4B, LRRC56, LTBP3, LUC7L, MACO1, MAF1, MAN1B1, MAN2A2, MAN2B2, MAP2K7, MAP3K10, MAP3K11, MAPK1IP1L, MARCHF2, MARCHF9, MARK2, MAX, MAZ, MBD3, MBOAT7, MCFD2, MCRIP2, MECR, MED29, MEST, METTL26, MFAP3L, MKRN1, MLF2, MOGS, MPDU1, MRI1, MROH6, MRPL27, MRPL4, MTARC2, MTFR1L, MTHFD1, MTOR, MTSS1, MYL6, MYL6B, MZF1, MZT2B, NAA38, NACC1, NADK, NAT10, NDRG2, NDRG4, NDUFS8, NDUFV1, NELFE, NEURL4, NFIC, NIT1, NLGN2, NLGN3, NME4, NOP56, NOTCH4, NPFF, NPL, NR2F6, NR3C1, NRBP2, NRCAM, NRIP2, NSMF, NT5E, NUDT22, NUP214, OCIAD1, OLIG1, OPCML, ORAI2, PACS2, PARD6A, PAXX, PC, PCOLCE, PDAP1, PDE4DIP, PGAM1, PHB2, PHF23, PI4KB, PIDD1, PIGX, PIK3R2, PINLYP, PKIA, PKP4, PLCB3, PLD3, PLEC, PLS3, PLXNB2, PMM1, PMS2, POGK, POLR2G, POLR2H, POP4, POR, PPIG, PPIH, PPP1R14B, PPP1R1B, PPP1R9B, PPP2R1A, PPP2R5A, PPP2R5C, PPP2R5D, PRPF3, PRXL2B, PSMA5, PSMD13, PSME2, PTMS, PTP4A1, PTPN23, PYCR2, QDPR, QKI, RAB26, RAB4A, RAB5B, RAB5C, RALY, RANBP10, RANGRF, RBBP4, RBM14, RELL2, RER1, RERG, RETREG2, REXO1, RFX1, RGN, RNASEH1, RND2, RNF208, RNF31, RNH1, RPA1, RPL10, RPL41, RPL8, RPRD1B, RPUSD1, RTN1, S100A6, SAMD1, SCAF8, SCCPDH, SCG3, SCRIB, SDHAF2, SDHD, SEC11A, SEC61A1, SENP3, SEPHS2, SERP2, SETD1A, SGF29, SH2B1, SH3GLB2, SIGMAR1, SIK3, SIPA1, SKIC2, SLBP, SLC11A2, SLC24A2, SLC25A29, SLC27A5, SLC29A2, SLC2A8, SLC35B1, SLC38A10, SLC39A7, SLC39A9, SLC6A9, SMG5, SNRNP200, SNRPD3, SNX17, SNX27, SNX3, SOX12, SPACA6, SPATA20, SPCS1, SPG7, SPHK2, SPSB3, SRRM1, SSPN, SSR4, SSU72, STAG2, STARD10, STK16, SUGP2, SYT11, SYTL2, TACC3, TARBP2, TBC1D24, TEN1, TEPSIN, THOC6, TIMM10B, TINF2, TLCD3B, TLE5, TLK1, TMEFF1, TMEM127, TMEM39B, TMEM59, TMUB1, TMUB2, TMX2, TNIK, TOX4, TP53, TP53BP2, TPRG1L, TRAP1, TRAPPC3, TRIB1, TRIM28, TRIR, TRMU, TSNAXIP1, TSPAN5, TUFM, UBE2G1, UBE2G2, UBE2J2, UBE2V1, UBL4A, UBR7, UBTF, USP19, USP21, UTP18, VCL, VMA21, VPS28, VPS35L, VPS39, VPS52, VPS72, WBP2, WDR37, WDR5, WDR81, WIPI2, WRAP73, XKR8, YDJC, YIPF4, ZBTB22, ZDHHC8, ZER1, ZMYND19, ZNF17, ZNF32, ZNF414, ZNF444, ZNF467, ZNF471, ZNF500, ZNF511, ZNF598, ZNF688, ZNF692, ZNF768, ZNF771, ZPR1
